Paper: PMC13656314 (part 1 of 3)
Source: Rummagene, which extracts columns of genes from supplementary tables. Genes are given as human symbols even where the study used another organism, and not in the table's order.

Column: mmc2.xlsx-ST6-Supplementary_Table_6_PPI_entwork_analyses_for_shared_proteins_across_four_air_pollutants
Genes (25): CXCL14 LGALS4 CCL20 REG1A ARSA ANGPT2 IL1R1 PGR KLK13 LRP1 CHI3L1 APOA2 IL6 IL17C MMP1 TFF1 CD163 IL19 CCL7 GHRL IL15 CXCL8 HIP1R CXCL9 IL22

Column: mmc2.xlsx-ST6-Unnamed_1
Genes (24): CCL7 IGF2R PLA2G7 IL15 SPINK6 IL1R1 LIFR IL22 CXCL9 TNFSF13B MMP1 IL6 TFF1 MRC1 MMP12 SMPD1 TFF3 TNFRSF10A PLAUR PGR REG3A MMP10 CXCL8 FABP1

Column: mmc2.xlsx-ST7-Supplementary_Table_7_PPI_entwork_analyses_for_proteins_uniquely_associated_with_PM2_5
Genes (24): ICAM5 APOB ICAM4 CNTN1 CNTNAP2 ITGB1 CPLX2 IL1RAP B2M CD4 CD33 SNAP23 ACP5 ACE2 PTPRS AGXT NTRK3 STX8 APRT INPP1 GDNF DCTN2 DCTN1 AXIN1

Column: mmc2.xlsx-ST7-Unnamed_1
Genes (28): SNAP23 SLITRK2 CNTNAP2 DCTN6 CD4 NTRK3 ITGB2 NFATC1 CBS DCTN2 PTPRS HAO1 IFNGR1 NCR1 ITGB1 VAMP5 PRUNE2 PDGFRB PLTP GFRAL DPP10 INPP5J OLR1 MOG STK11 NT5C3A TNFRSF11B STX8

Column: mmc2.xlsx-ST8-Supplementary_Table_8_PPI_entwork_analyses_for_proteins_uniquely_associated_with_NO2
Genes (61): IGFBP7 IKBKG SORBS1 ANGPTL4 LGALS8 ACTA2 MMP9 TRAF2 OSM TGFB1 TNFSF12 RNF41 DARS1 IL3 FGF2 HNRNPK COMMD1 EDN1 CLTA HARS1 PDGFRA FSHB BOLA1 PDGFA IL18 ATG16L1 PDGFB EVI2B ACVRL1 CASP10 PKD1 DCN CRKL ENO1 COL5A1 HTRA2 CCN2 GFER GCG FGF5 BDNF NGFR HGS ITPA FOXO1 MMP13 EIF4G1 KLK8 AGRN CD38 IRAK1 BIRC2 SMAD2 GNAS FLT1 CORO1A EPHB4 CASP8 BAX EIF2AK3 SELPLG

Column: mmc2.xlsx-ST8-Unnamed_1
Genes (56): VCAM1 GCG PDGFA TRAF2 CIAPIN1 FGF5 IRAK1 TAX1BP1 CCN2 MMP9 HTRA2 EIF5 PRDX1 HSPA1A TFRC VEGFC TNFSF12 SUGT1 RAB33A NGFR FGF2 GNAS IL3 VTA1 PDGFRA SMAD2 PTH DDR1 MARS1 TIMM8A HPSE FABP4 LARP1 PPY TGFB1 NPR1 OSM IKBKG DCN PKD2 PCBP2 IGFBP7 OMG TRIM5 SIRT2 CASP8 TIMP2 COMMD9 NECAP2 FLT1 FGD3 EDN1 XIAP PDGFB SERPINB6 PYDC1

Column: mmc2.xlsx-ST9-Supplementary_Table_9_Elastic_network_regression_coefficient_of_each_selected_proteins_in_the_proteomic_signature_of_air_pollution_score
Genes (969): PLXDC1 PAK4 MMP12 PSMA1 NPY F12 JAM2 CA7 NGF OSBPL2 EIF5 CASP4 CXCL6 CD248 CXCL14 SHD GIPR CTLA4 TNFRSF10B LAMA4 SCN3A MICALL2 EXOSC10 KLRD1 IGFBP1 GP2 GIGYF2 BGLAP CD109 SSC5D SPRR1B IL15RA MARCO PNLIPRP2 GNGT1 OMP MEP1B GZMB FGF9 NGFR AHNAK2 NLGN2 SMPDL3A LSP1 EPHA4 SLC44A4 CAMLG PGLYRP2 MICB ITGB1BP1 IL12B TPR TFF2 FLT1 CBLN1 SOD2 CRYM THPO KIF1C SPARCL1 PTH FNDC1 MFAP4 TTR SPAG1 FHIP2A C1QA STC2 OBP2B STX1B MYOC TLR3 ITGAV CDSN MORF4L2 FZD8 ASGR1 PM20D1 LPA PHLDB2 TNFRSF6B EDEM2 STEAP4 DDA1 SEL1L LRIG3 SIGLEC7 CDC26 CRTAC1 BCHE ERBB3 SCN2B SF3B4 FRZB TSPAN7 FGF7 ITIH3 B2M MORN4 CNTN3 SLC12A2 VEGFB ADAMTS8 MZB1 CSF2RB PAM RRP15 BMP10 SEMA4D RAB3GAP1 ECHDC3 GABARAP FBP1 CDH17 CBLN4 GHRHR TIMP3 ITGA11 SH3GLB2 STC1 SCGN TNFRSF11B AGBL2 C1QTNF5 KLK14 CTSB OXT IL2RG ARID3A GIMAP8 IL36R ERN1 IL1A SAT1 AMIGO2 IL6 MMP7 NPHS2 ICAM4 DLL1 C1QL2 ZP3 KRT8 IFNL1 PDGFRA KITLG LYSMD3 GADD45B PSME2 TNC CRTAM CDH15 DCN ENTR1 TCL1B HSDL2 CRHBP CCL16 CXCL8 OTOA IL6ST LMNB2 MFAP3 IL36A CD207 MPRIP FGF12 INSL3 IL32 HEBP1 CHRM1 CFP RNF5 CSNK1D DKKL1 LGALS1 CDC27 NCAM2 SUSD1 ENTPD5 RSPO1 SYT1 CD300E FGFBP3 EZR CTSD HRC KDM3A MMP1 MEPE SCGB1A1 GFRA3 IL1RN FGF20 ASGR2 TNF PECR C7 APOD ADGRD1 OCLN KAZALD1 CXCL11 SIGLEC6 THRAP3 LAIR2 NUDT10 SEZ6L PDLIM5 VWC2 FOXO1 LTA FBN2 PROCR IL36G CPXM2 DEFB118 CEACAM20 CD300LG IL7R GUK1 CD34 SLC34A3 F7 STX5 PVR ADCYAP1R1 PTGR1 LRRC37A2 MYH9 GCHFR PXN PLA2G7 IL19 SERPINI1 VMO1 C1QBP IVD NEDD9 VTCN1 VPS37A PARD3 ADAMTSL5 CHL1 SCG2 RBM19 NECTIN1 SIGLEC15 SNRPB2 GIPC2 IFNGR1 C1QTNF9 MAMDC2 UXS1 ATF2 CCL7 TP53BP1 GALNT3 TGFA BATF ERC2 GGT5 RNF168 UBQLN3 EDDM3B CRHR1 MAPKAPK2 COL1A1 CD80 IFNGR2 HAO1 FABP9 IL4R APBB1IP RIDA GALNT5 ADGRV1 MTUS1 SART1 REPS1 PDE4D TIMD4 LYAR FCGR2B FLRT2 REG3G HTR1A SCRIB CKAP4 PPP3R1 CDH1 SERPINE2 NEB JMJD1C EPHX2 IL3 ADAMTS1 PPP1R14D TNFAIP2 KIR2DL2 ADIPOQ BST2 NME3 PBLD CTF1 IMPG1 PPP1R12B FUS IL1R1 NRP2 COL4A1 RGL2 DRC8 NPTX1 CX3CL1 ESM1 BCL7B YAP1 REG1B AMIGO1 MOG ST8SIA1 ADGRG2 TAGLN3 CLEC4C RAB6A PRR5 PCDH17 NRN1 FAM171B MAPT EPN1 DNLZ ALDH5A1 GSTT2B ICAM1 PON3 ELN M6PR RUVBL1 RFC4 C5 PAGR1 SLC16A1 OMG NEK7 LRRN1 C1GALT1C1 IGFBP7 LRIG1 CD200R1 IL15 TCL1A IL2RB MERTK SERPING1 GLI2 TLR4 FIS1 SIL1 PEPD PLTP SV2A CD163 AMY2A EVI2B CLEC4M CEACAM5 LRRC25 CPA2 AIDA LACRT SNAP25 RPE ECSCR ITGB7 RAB2B PTGDS IL12RB1 DGKZ ACE CNGB3 SCP2 KIT MDGA1 CDH4 CDA SCARF2 TMED1 BTN3A2 PDCD1 FHIT MIA IL18RAP SIT1 IL22RA1 FGF21 MELTF NFATC3 FCAR LY75 COMMD9 ASAH2 PRSS27 PLCB1 CYP24A1 IL21R SERPINE1 PRDX3 GET3 GDF15 CEACAM16 ATP1B4 EVPL CA9 OFD1 FETUB LTB COL4A4 IKZF2 CA12 ESPL1 SHH GPNMB CR2 CCL21 KLRF1 MATN3 LILRA5 PLAT COX6B1 PDXDC1 ADAMTSL4 VWF FAM3B MMP9 GSAP AMFR CD14 GKN1 TNFRSF11A ELOA IL33 PTPRM AGR3 PTPRF MRPL24 TNFRSF8 CRLF1 LGALS4 LSM1 ODAM DPP7 C1QTNF1 RGMA COL9A2 AIF1 LRRFIP1 REG1A CLGN IGHMBP2 CLUL1 SATB1 FCGR2A GALNT7 COMP MAMDC4 LRTM1 IL6R IL31RA DNER DHRS4L2 CTSL DIPK2B REG3A CREB3 FBLN2 LILRB5 BCAN ANGPTL2 MMP3 PSAPL1 NMT1 CCDC28A NELL1 THBS4 PRCP INSL4 LTBP2 CXCL3 CD177 CD36 CACNB1 DNAJA1 BPIFB1 SPTBN2 CHLSN AKR1C4 IL22 NUP50 IL10RA TSPAN15 CHRDL2 PRSS8 GART ITGBL1 PTPRS TCOF1 STX16 VSTM2L MED21 NEO1 CYTL1 IL31 RASGRF1 LYPD3 NCS1 LMOD1 PALLD LRRC38 SNED1 MYBPC2 AMOTL2 CD101 CD300A SIGLEC1 NCAM1 GRIN2B MAN2B2 ACSL1 TPPP3 ID4 CDHR1 LILRA6 CCDC50 GLO1 TNFSF8 ATP6V1F CHAD CSF3R FGF3 VSIG10 TSLP GUCY2C SPRR3 CD70 THY1 KIRREL2 TNR S100A16 MAG THBD DCDC2C PTPRH PRND CD22 ITGB5 ANGPT2 CLEC4G CTSC MEGF10 WASF3 EDNRB INSL5 FST TRIM58 DEFB116 GATA3 SUSD2 CCER2 TPSAB1 CUZD1 PAIP2B AHNAK DCTN6 GHRL NELL2 DNAJC21 CCL25 CXCL5 TANK RAB39B PNMA1 CASQ2 CCND2 AGXT GID8 CYTH3 TP53 CD1C CST6 CSRP3 PLXNA4 MYL1 MMP10 DBH CASP1 NAGK ARHGAP25 EPO RASSF2 GCLM SLAMF7 AIF1L CFHR5 IL4 GAST BTLA CCL3 NGRN TYRP1 MAPK13 NFASC CD27 PDE1C CCL19 VNN1 DPEP1 MCAM AGER ITM2A LTO1 CFD S100A14 CRISP3 CD4 FGF16 CBX2 CABP2 IFT20 S100A11 PSMG4 RBP1 NMRK2 WNT9A GOLGA3 GAGE2A ART5 BAG6 VEGFA LAMP2 GJA8 GASK1A DXO CD302 PHLDB1 PCSK7 SPINK6 LRG1 EFNA1 LPO AFAP1 DGCR6 POLR2A NXPH3 TRAF3 FOLH1 SGSH UPK3A GHR CCL5 DRAXIN OGN FLT3LG CDH5 TIMP4 GPRC5C SFTPD KCNIP4 CCL8 CNPY2 CLC TNFSF11 TP53INP1 SNX18 RASA1 C2CD2L ERBB4 LARP1 ENPP5 NECTIN4 NDUFA5 SFTPA2 LCP1 RALY CRH SULT1A1 LCAT BABAM1 GCNT1 RBM25 LGALS3 PRKAR1A ARHGAP5 BEX3 ING1 DSG4 HBZ GMPR SOST LTBR STX7 WDR46 EDAR GBA1 CLSTN2 PDP1 CD82 RAP1A TMED4 MAP1LC3B2 FCN1 SCARB1 ENO3 UNG KLK15 MAGEA3 HS3ST3B1 SEPTIN3 CDH22 FAS VSIG2 VNN2 HBQ1 MAPK9 PCDH9 SPINK1 LYPLA2 SHPK FGF5 TFRC XPNPEP2 CCT5 PLA2G2A RSPO3 FOLR2 CEBPA KIRREL1 LBR DSG3 HBEGF SLIRP PI16 ARAF LEO1 PECAM1 UNC5D SLAMF1 NFIC CSPG5 FDX2 ATXN2L PCDH12 PKN3 RABEPK CDKN2D PTPN9 ADAM15 CLEC12A ACP5 TRDMT1 C3 HIF1A KIAA2013 TRPV3 ACAA1 PXDNL IL5 TIGAR CDHR2 PILRB KLK8 FUT8 SERPINA6 CELSR2 PADI2 SCN4B GPC1 SUMF1 IGFBPL1 CPB2 PCDH1 RAB6B CRIPTO LY6D CHGA RABGAP1L NCAN DENND2B ADAM22 PVALB ADGRE2 CLSTN3 MMP13 CLINT1 TMOD4 LSM8 PRELP CPOX PSRC1 CBLIF CPPED1 TIGIT SAFB2 CXCL9 PDRG1 VWA1 MBL2 GAS2 CTSO FES FN1 WAS PPIE SOX2 FGFR4 ACRV1 SNCG LELP1 CRYBB2 PER3 BID BSND MRI1 SLURP1 INPP5J EHD3 TNXB SMPD1 PDGFRB TNN RICTOR SCARF1 SPINT1 TACSTD2 CST5 PENK BRDT ATXN10 MANSC4 EGFLAM OSTN CD5 TNFSF13 CYB5R2 TNPO1 PSPN PTS PIK3AP1 DOC2B TYRO3 CCL26 LRP1 CA13 APOF ATP1B3 SPINT3 IDUA SLC28A1 ZFYVE19 GAMT TP73 VASN IL17RA DUOX2 SLC51B PPM1B DYNLT3 HIP1R VWA5A CD33 SNX2 ITGB2 CD276 GRSF1 GH2 PI3 CRIP2 NHERF2 ITIH5 SPRING1 CA6 IL2 BCL2 RNF4 PRG2 ATF4 HADH SOWAHA PRTFDC1 FCER1A DIPK1C KCTD5 ARTN IGFBP3 IL5RA ANPEP IL34 NDST1 BTN1A1 BRK1 KYAT1 CLEC7A KIAA0319 FURIN PRKRA HDAC8 NOTCH1 TPSD1 HGFAC RANGAP1 SMOC1 PNMA2 FSTL1 EP300 IL12RB2 LYPD1 FGF23 ITGB6 PRSS22 IFIT3 PGR TXNDC9 XG TRIM21 CAPN3 LILRA3 GABARAPL1 APOA4 RNF31 CD86 RECK KLK1 GFOD2 ZCCHC8 TFPI2 VCPKMT SPINT2 NRTN TIMM10 CACNA1C TNFRSF13B PGF RARRES1 KRT18 NRP1 DPP4 TP53I3 IL17D IGFBP4 SIRPB1 MZT1 GSTP1 SAG AGT SFTPA1 LAMP1 DNAJA4 DLGAP5 STX3 PTH1R CD58 CCL22 GDF2 AHSA1 WFDC12 JAM3 NUCB2 KCNC4

Column: mmc2.xlsx-ST10-Supplementary_Table_10_Elastic_network_regression_coefficient_of_each_selected_proteins_in_the_proteomic_signature_of_PM2_5
Genes (1008): SEL1L CD177 CX3CL1 CDHR1 PECR ERN1 PGM2 ARHGAP1 TSPAN15 CCL7 ZCCHC8 RAB3GAP1 TLR3 CBLN4 CYB5A RASGRF1 CD300A TEX101 PPP1R14D DUOX2 VMO1 VEGFD KLRD1 CTSO MAMDC2 TFRC HPCAL1 CD70 SLIRP CCL23 GSTT2B FOXO3 NMT1 GGT5 KDM3A NME1 CES2 KRT6C SMOC1 MCAM KCNC4 FMR1 TPPP3 CRNN ST6GAL1 IL19 C1QTNF5 TNPO1 TNN SCN4B ASGR2 NEO1 THSD1 IGHMBP2 MIA KLK15 CHL1 CD22 COQ7 PENK APBB1IP SKIC2 ST8SIA1 MERTK CCND2 ENPP5 CLSPN TERF1 FGF3 TREML2 KCTD5 NRP2 ITIH5 PADI2 LDLR HNF1A FLT4 DKKL1 SCARB1 EGFR CFD S100A16 EPN1 CD207 VEGFA EDEM2 LTB ADAMTSL2 CCDC28A LGALS3 CD276 PFKFB2 STK11 ANGPT2 KRT5 PRTN3 NGRN ESPL1 SLC12A2 GALNT7 GABARAPL1 GAST TYRO3 LRP2 AHNAK2 GHRL CANT1 LELP1 IL13 KLK1 VNN1 THRAP3 SLC44A4 VSIG2 FCGR2B IL10RA PHYKPL TRPV3 FABP9 GDF15 ART5 MICB LYSMD3 LY75 IL31RA ICAM1 CDH1 STEAP4 CD34 RRP15 C1QA TRIM5 NGFR MAG SEPTIN8 CLSTN2 VNN2 MATN2 DBH FGF19 CKAP4 TIMP4 RIDA NPPB PGF STX7 SLC28A1 FIS1 ACAA1 SFTPA1 CST5 CLSTN1 PNMA2 TGFBR1 RUVBL1 HDAC8 THBS4 GIMAP8 PCDH9 RICTOR ECE1 MYOM1 AHCY THY1 C1QTNF1 REG3G CBLIF PDGFRB B2M B4GALT1 TACSTD2 FGF23 CD101 PI16 ALDH5A1 SEMA4D CCS PTPRN2 CACNA1C AMFR SCG2 TNFAIP2 GADD45B SCGB2A2 DRAXIN KIR2DL2 CA12 CPTP LBR PSMG4 LACRT SOX2 GPR101 ADGRD1 CCL20 CCL21 CXCL14 ARMCX2 PREB SYT1 CCL2 CTLA4 CFP RAB39B PDGFRA SPINT3 SPINK2 LGALS1 NOTCH1 BST2 SLK NAGPA CREB3 REG3A FURIN DNAJA1 CA13 SOD2 NDUFA5 CACNB1 LRRFIP1 EVI2B RABEPK HRC TGFBR3 GLI2 HSPB1 EDDM3B ARID3A NFIC ADCYAP1R1 IL12RB2 CHGA CRTAC1 MMP7 GRIN2B ENTPD5 COMP AGXT SERPINB5 PGR AGBL2 IL2 LYVE1 CXCL3 EDA2R MAP1LC3B2 CD4 GALNT5 LYPD1 DOC2B IL18BP NECTIN1 NHERF2 DNER FN1 NAGK IFIT1 VCPKMT PRDX6 KLRC1 PCDH1 PSG1 MAPK13 ACRV1 SUMF1 TMED4 IL6 OPTC CD86 CASQ2 TNC SHPK B3GNT7 AFAP1 CACNA1H TP53BP1 CD1C GHRHR PECAM1 MED21 KRT18 CYP24A1 IL4R EIF5A PLA2G2A CSTB FOXO1 CAMLG NCAN TIMM10 FCN1 ITGB1BP1 MICALL2 TOP1MT FAS PPM1B NEK7 DCN KIF20B PRKAR1A SHH FAM3B SCN2B TNFRSF6B TNFRSF10B TRIM21 KITLG POLR2A LTBR CABP2 IL15RA MEP1B IL22RA1 ADAMTS8 PALLD IGFBP3 CCN1 FLT1 TCL1A ACSL1 F12 TRIM58 DPEP1 PAK4 FDX2 SNCG ATXN10 SCN2A CTRB1 RBP1 ARHGAP5 HBQ1 VAT1 CBLN1 TFF1 CA5A SNRPB2 RGMA HEPACAM2 NPR1 MFAP5 SIGLEC6 PRR5 NME3 FGF21 CLEC7A NGF ADAMTSL4 GID8 CNTN3 LRP1 PTPN9 DNAJA4 FCER1A PAGR1 ESM1 APOA2 PLA2G10 ERBB4 LILRA6 RECK GATA3 IKZF2 LRRC37A2 ITGBL1 PRND SIGLEC7 BCHE STC1 STX16 RAB44 IL11 SCARF1 GAMT FLRT2 FOLR2 ILKAP SIRT5 LY6D PLCB1 MPRIP GNGT1 RNF149 FUT8 ELOA REPS1 EPB41L5 MTHFSD CCL26 APOA4 CASP1 CTSL PPIE EFNA1 CCL13 CD300E PBLD CD209 C1QTNF9 MMP1 ASS1 MRI1 WAS BAG6 CD200R1 MMP10 TP53 UPK3A CCL16 COL18A1 ENG SLAMF7 ITIH3 RASA1 ADAMTSL5 MAPKAPK2 HEPH SLC1A4 SPRR1B SCRIB DNAJB8 PRL PPP1R12B IL3 BST1 HSDL2 REST JAM3 DDA1 HBEGF SLC34A3 ECM1 MMP3 AMY2A CSNK1D SERPING1 VSTM2B CRHR1 PTPRR MYBPC2 TIMP3 IFNGR1 ANGPTL2 INSL3 FGL1 LRPAP1 UNC5D CRIPTO ERBB3 ENTPD2 IDO1 IL5 AGR3 CEACAM3 DLGAP5 LILRA3 ACADM IL4 FBLN2 C1S HIF1A RALY DHPS IL5RA NFATC3 TNNI3 SERPINE2 FCRL6 VWA5A PROCR APOH MYOC SPOCK1 CDA SMPD1 HGFAC RSPO1 MOG INPP5J CNTN2 DEFB116 MYL1 CLEC4C CSPG5 SPTBN2 CDH5 MATN3 UNG C1QL2 CD300LG C5 SGSH TP53I3 CBX2 ADIPOQ PTGDS ZPR1 CTSB SHD GH1 DYNC1H1 IL17D NTF3 DRC8 IGFBPL1 PRELP SPINK6 IL31 GET3 NCAM1 CHAD CTF1 FGFBP3 APOF OBP2B SCGB1A1 APOBR FETUB VEGFB SPINT2 MTUS1 SLAMF8 ARTN BRME1 PAIP2B M6PR LYPLA2 TRAF3IP2 ZP3 GH2 AMIGO2 RAB2B CEBPA LRRN1 MEGF10 FGF5 APOD COMMD9 ADAMTS15 SCARF2 CLEC12A BID KIF1C HMMR IL32 PHLDB2 CD58 ATRAID CTSC COL3A1 CEP152 GJA8 CDSN FES CALB1 TRDMT1 SART1 CCT5 LRIG3 PI3 IVD IL7R TMED1 KRT8 MAGEA3 PIK3AP1 DFFA FGFR4 ELAVL4 JMJD1C COL4A1 GPC1 AHSA1 SPINT1 NOS2 PKN3 ADAMTS1 GZMB CLIP2 SPARCL1 OCLN NXPH3 MAN2B2 LTBP2 TNFRSF8 ATF4 IL10RB OFD1 SOWAHA ADH4 NPTXR ITGA11 NECAP2 GAGE2A GCLM IZUMO1 EXOSC10 FGF7 PTPRF CSF3R CDC27 MARCO COL9A2 TET2 FRZB CR2 CRIP2 GHR NUDT10 CD5 CLSTN3 ECSCR FGF16 MYO6 DCTN6 PRAME RFC4 SCN3A CLGN PLXDC1 LSM8 TNF SPINK1 CRTAM PDRG1 CXCL11 AIF1L IL36G NPHS2 BRDT INSL4 PRAP1 C9 SH3GLB2 SCP2 CLUL1 GIPR TNFSF11 CXCL6 STX1B HEBP1 DSG3 CD109 AKR1C4 DENND2B ITM2A CRISP3 LPO ATP6V1D CHRM1 STX5 ITGB2 IGFBP7 ADGRG2 HAO1 CCDC50 CD82 SUSD2 PRSS22 SFTPD DDR1 EPHX2 CPOX CPXM2 MAMDC4 MFAP3 SELL GDNF SNX18 BPIFB1 PXN ADAM15 PSMA1 F7 AMOTL2 PPP3R1 PARD3 AIF1 MSMB FOLH1 ITGAV THBD UXS1 PRKCQ TRAF3 CA8 EGFLAM WASF3 CCL19 CD33 MZB1 CCDC134 SFTPA2 GFAP LMOD1 PER3 LCP1 LILRB5 LYN TPSAB1 SV2A LRG1 KIAA0319 IL1A LAMP1 THBS2 METAP1 NT5E PLTP NCAM2 PEPD MFAP4 CDC25A DGKZ LEO1 GRIK2 EP300 CD302 BTLA IMPG1 PTPRM BTN1A1 NUCB2 PNMA1 SERPINA12 PAM RABGAP1L SNX2 TTR MMP12 GAS6 MME TYRP1 PDE4D PLAT IL21R RNF31 PON3 KYAT1 AGER IL10 CYTH3 LARP1 SEMA6C NMRK2 CRLF1 DDC CLEC2L IL34 BRK1 HSD11B1 CLEC10A KLK8 IL15 SERPINA7 CXCL8 DPP4 MMP9 LSM1 HIP1R EZR PTPRH OSBPL2 COX6B1 EDAR XG IFNGR2 CDH4 CEACAM5 CSRP3 CDHR2 CUZD1 IL1R1 ERC2 SUSD1 C1RL KLRF1 SIRPB1 LRIG1 TMCO5A HADH FKBP14 MAPK9 ADGRV1 NPTX1 CLEC4G BABAM1 CRH FGF12 SERPINA6 PSMC3 PRTFDC1 OSTN CHRDL2 LAMP2 LYAR PDXDC1 EVPL RNF4 RBM19 CASP4 MAP3K5 RPE VASN PRKRA TREM2 CCER2 IGFBP4 CDKN2D CD14 BGLAP MANSC4 TNR DEFB118 CSF3 KLK6 SIGLEC1 CXCL5 BTN3A2 REG1B ECHDC3 SMNDC1 ITGA6 LSP1 FTCD RNF5 HGS TFPI2 GPRC5C PTH1R RGL2 LAMA4 ITGB6 ICAM4 CDH15 CHLSN DPP7 NUP50 NRN1 GCNT1 OXT EPS8L2 ENO3 TK1 PCDH12 ANPEP CDHR5 SAFB2 TXNDC9 SAG MORN4 PXDNL GTF2IRD1 WFDC12 RSPO3 GART RASSF2 TSPAN7 ZNF174 PRDX3 DSG4 SATB1 CDH22 KIR3DL1 VPS37A TNFRSF11A PLA2G7 NEDD9 ATF2 SOST MRPL24 TNFRSF11B CXCL9 EDNRB RAB6A DIPK1C CFHR5 AXL TNFSF13 CPB2 FGF20 DTX2 PM20D1 C3 CD27 STAU1 IL6ST GSTP1 EPO ARAF IL36R CCL8 KCNIP4 CNGB3 PEAR1 STAB2 BTC MORF4L2 FCAR LTO1 KIAA1549L STX3 SIGLEC15 PTPRK BMP10 GMPR CCL22 IL18R1 OMP FGA SIT1 CCL5 DNM3 CD248 ANXA1 GP2 NRP1 NUDT2 SLURP1 HBZ RNF168 RBM25 WNT9A PRCP IL2RG CALCB FUS KLB ID4 MBL2 PCSK7 TIGAR PVR HTR1A VSIG10 ODAM NDST1 OTOA HTR1B PTPRS CTRC GFRA3 S100A3 WDR46 ASRGL1 LYPD3 CSF2RB GKN1 CST6 SPRED2 KEL C1GALT1C1 GRSF1 ATXN2L NDUFS6 IL12B CRHBP GAS2 FDX1 PTGR1 VWF PF4 ENTR1 ADGRE2 LGALS4 KIRREL1 VWA1 PLB1 ELN GOLGA3 SH3BGRL2 CD36 CAPN3 EIF5 GNAS LILRB2 MUC16 SSC5D KIT GSTA3 TGFA MAPT IL22 SEPTIN3 ATP5F1D TNXB CEACAM16 DHRS4L2 NPY ANXA11 RAP1A CD300LF SIL1 PTEN CEACAM20 ATP1B4 BCAN PDLIM5 CRYM FHIP2A SNED1 HS3ST3B1 MCEE IGFBP1 ARHGAP25 KIRREL2 GCHFR

Column: mmc2.xlsx-ST11-Supplementary_Table_11_Elastic_network_regression_coefficient_of_each_selected_proteins_in_the_proteomic_signature_of_PM10
Genes (527): ZNF75D CLEC7A PDP1 GOLM2 AGER DAND5 RARRES2 MRC1 S100A16 KIAA1549 TCL1A PTH1R BRDT ABCA2 RSPO1 IVD NRN1 TNFRSF11A LARP1 TNFAIP2 PRTG JAM2 OFD1 IGFBP7 EVI2B DCLRE1C BPIFB2 DNLZ WASF3 ADAM15 FCAR TTF2 IFNW1 CDA FGF3 LPO PLA2G7 ANGPT2 NGFR CD3G TTN BTN1A1 GUK1 SULT2A1 AIDA BGLAP ENPEP BAG3 PPIF LILRB5 FLT4 SDHB SMPD1 CLC ADAMTSL4 ANXA5 ITPR1 HGFAC CSH1 TAP1 CAMLG IGF1R TPR PYDC1 AHNAK2 HSDL2 ASAH2 IL17RA ITIH3 RAP1A VEGFB CRYM QSOX1 PER3 SOD2 MAMDC2 NUP50 ST8SIA1 CCT5 ADH4 EXOSC10 PLXDC2 RAC3 ZP3 GUCY2C PHOSPHO1 NEFL TMPRSS15 PNLIPRP2 TACSTD2 FUS SIGLEC6 GDNF DNAJC21 TGM2 BSND IL19 TRPV3 LTA IDS ACHE JMJD1C LAMP2 ITGB6 SCGN NPHS2 THBD CUZD1 CEACAM5 SPRR3 SLAMF1 IL2RG IL32 SCGB2A2 PLTP FAM3B GPC1 WAS PODXL DOC2B CHL1 DKK3 C7 GHRL KIAA2013 TNFSF13B MPRIP LILRA5 BCAM UNG FGF21 CA12 IL15 PDIA2 BEX3 STAU1 PDXDC1 MMP12 CHRM1 AGRP CCL15 LILRA4 LTO1 PTP4A3 PTPRM APOA4 REG3A CD82 HDAC9 HTR1A NFKB2 MEGF10 KHDC3L CD59 IL4 ALDH5A1 NUDT15 ERP44 GALNT7 PXDNL CD99L2 DHRS4L2 DCDC2C LSM1 CASP1 MEGF11 ITM2A MICALL2 STX5 SKAP1 IFT20 CSNK1D ENTPD6 FOLR2 KIRREL1 IL18RAP IDI2 AMIGO1 C2CD2L SNX18 NDUFA5 PKN3 SF3B4 SERPINA11 SIGLEC7 GLT8D2 SUMF1 IGFBP4 PRAME CYB5R2 CTF1 IGFBPL1 ASGR2 CBLN1 CST5 PRND VSIG2 SCG2 FBLN2 TPPP2 LY96 SPRING1 GAGE2A IL2RB BAX CAPN3 NGF IL1A CINP LRG1 MYBPC2 TRIM21 DENND2B BCL7B OMP SSC5D LAMTOR5 CBX2 ERBB4 PCDH12 NGRN TIMD4 DPEP1 IFNLR1 MEP1B ENO3 CDH15 LXN NEK7 ADGRV1 MDK SMARCA2 GRIK2 CEACAM20 ZNF174 LYSMD3 IDUA LRRC37A2 SPINK6 IL2 CD200R1 LYAR CD200 IL10 NEXN TNFSF8 PTPRS TNFRSF13C RYR1 FLRT2 DBH LAIR2 F7 NXPH3 PRKRA PDE4D GFRAL IL10RA FAM171A2 PTGR1 LSM8 TP53 DHODH CEND1 NLGN2 CRHR1 AGXT UMOD WASL ARHGEF10 LCN15 AGRN TPSAB1 NAP1L4 CEP350 INSL3 ADAM22 TSPAN15 RFC4 GCLM FUT8 FGF12 ELAVL4 EIF5A XCL1 CD33 SART1 IL20RA EIF2S2 MAMDC4 ATP6V1F GIPC2 SLAMF7 KLK13 NRP2 KLRD1 IL33 MYH9 IKZF2 SLC28A1 COMMD9 ERC2 KITLG DIPK1C CNTN5 PDGFRB CNPY2 SPAG1 CPPED1 CCL14 FHIP2A SPINT3 ACSL1 CFP IFNAR1 ARID3A XPNPEP2 BID MMP1 NOTCH2 MAP1LC3B2 VPS28 CD86 CXCL14 CCER2 GNGT1 WDR46 RTKN2 CDH17 CCL8 GLRX CD177 TIE1 GADD45B GMPR CA7 LRP1 TLR4 RNASE3 GSTM4 SCGB1A1 LAMA1 ENG GFOD2 GPNMB DDX1 F11 SHD FCER1A ZHX2 IL1RAP MFAP3 IL1R1 IL9 GART MZB1 BCL2 CLPP SPTBN2 CD5L SLITRK1 NEDD9 ANKRD54 AFAP1 TFAP2A VNN2 MEPE PRUNE2 ADGRG2 TGFBI VWC2 FOS FRZB SLC34A3 SAG ATP1B1 ITGB7 ATXN10 AIF1L FZD8 ASPN LGALS4 LEO1 IL22 ARAF TIMP2 APOB ITGB2 FOLH1 PECAM1 NDST1 DKKL1 CA11 DSG3 CNTN1 AHSA1 MAPK13 TYRP1 ACE KIF1C CPXM2 TMED1 EDEM2 VTCN1 CLINT1 IL36A DLL4 CDSN LILRA3 LSP1 MMP15 SLAMF6 FDX1 ACP5 CD70 KRT5 GAL RAB2B CD109 MUC16 HS6ST1 BTLA SLC16A1 AGT MATN3 RIGI MAPT MSMB DGKZ FNDC1 IGFL4 CEP290 C1QTNF5 PRKAG3 ERMAP PGA4 CPE USP47 FLT3 CLGN CPA2 MICB PRSS27 TPRKB LYPD3 VSTM2B BTN2A1 LRRC38 PDZD2 ADGRE2 ADAMTS1 RIDA PSRC1 FAM20A TNXB DNAJA1 NFIC GABARAPL1 TMOD4 SCRIB PKLR IL31RA C1QL2 IL3 SHMT1 POLR2A RNF168 NCAM1 LY6D TFF2 KLK4 SOST BOC CA9 C1GALT1C1 PSPN C1RL MRPL24 PAM TIGAR IL13 ARSB HADH SPRR1B GCNT1 TGFA AKAP12 CACNA1C CXCL8 STX16 CXCL11 CCAR2 CEP112 DCBLD2 EPN1 TNFRSF8 IL5 RBPMS CCL2 CPAP STAM CFHR2 EFHD1 SNX15 MARCO RNASE10 CLEC12A COL4A4 WNT9A GRIN2B CCND2 C1QTNF9 AAMDC THRAP3 BCAN GDF2 CSF2RB PVALB DYNLT1 KIAA0319 TLR1 FH GSTT2B CCN1 PRG2 AGBL2 AMBN

Column: mmc2.xlsx-ST12-Supplementary_Table_12_Elastic_network_regression_coefficient_of_each_selected_proteins_in_the_proteomic_signature_of_NO2
Genes (1061): IGHMBP2 IGFBP4 C1QTNF9 PADI2 CRTAM PCDH1 PRKRA LILRA3 TSLP LRRC37A2 MAPKAPK2 FURIN AFAP1 THBS4 CLTA COL1A1 FGF12 DDX39A GKN1 CD8A FBLN2 ERCC1 LMNB1 PRSS8 HEBP1 SHH IL12RB2 TERF1 TCL1A APOBR CLEC4G C1QBP C1GALT1C1 RSPO3 MYOC WAS PECAM1 LAMP1 ADCYAP1R1 MDGA1 CD4 CCDC50 MRPL52 GLYR1 KIAA1549 HS3ST3B1 EDNRB LBR FGF9 TP53BP1 ACRV1 IL5RA FES FOLR2 TRIM58 ATXN2L AHNAK CCER2 CLSTN3 MYL3 NRP2 BRK1 CEACAM3 CCL7 CD109 CCL8 SLAMF7 IL18 IMPG1 DGCR6 IFIT3 MAP1LC3B2 SHPK OCLN EPHX2 RETN LMOD1 TNFSF10 HK2 MN1 ANGPTL2 WNT9A PODXL2 RLN1 DSCAM IGFBP1 TIMD4 SPINT1 CA12 CSNK1D LATS1 FABP9 DUOX2 RGL2 MZT1 CSPG5 EFNA4 ZFYVE19 LRP1 AGBL2 IL22RA1 MAPK13 PDE4D FH GCLM MARCO PPIE PDE1C KHDC3L LCP1 FOXO1 IL12RB1 CHAD KLRD1 COL4A1 CD300E ASGR1 SMPDL3A CPOX SIL1 MMP9 ATP1B4 CEP152 ITIH1 PSMA1 CRHR1 IL31 SPINK6 MEP1B TAGLN3 IDUA ACE2 NOTCH1 DRAXIN PVR HRC CD5 MMP3 GIGYF2 GLI2 PTH1R THRAP3 TXNDC9 GNE REG3A COL9A2 MXRA8 SIT1 ITGA11 IL15 ASAH2 RASA1 LAIR2 WASF3 PPP1R12B FLT1 CCL3 NECTIN1 CASP1 PNMA2 CEBPA MYL4 CPAP CNGB3 ERBB3 CCDC28A AMIGO1 RGMA MRI1 SAFB2 MED21 DKK3 ITIH3 IFIT1 THY1 SERPINA3 SBSN GIP CD34 LYPD3 ITGB5 CD1C FCGR2B LRRFIP1 PPM1B ITGB6 BMPER ULBP2 SLC4A1 KRT8 NFIC LPO MBL2 ASGR2 SOST CHRM1 FAM13A DCUN1D2 RBM19 TCL1B ADGRV1 GALNT7 PHYKPL WDR46 GAS2 FABP3 CCND2 MICB PDCD1 GAPDH CDH6 IL36A CYTH3 CD14 RAB39B KYAT1 RPGR GBP4 FKBP14 CTRB1 MAGEA3 CDHR2 UPK3A SULT2A1 SCN4B SCARF2 ICAM5 SCRIB TACSTD2 PROCR AHNAK2 CXCL14 ING1 TRIM21 FLT3LG SIRPB1 C1QL2 TFRC CFD CCT5 SSB LARP1 CEACAM5 EPB41L5 CRIPTO DBH STX5 DSG3 CDH4 NGF LRIG3 LTO1 YAP1 SART1 OMG CYTL1 ENO2 PSAPL1 OBP2B DLGAP5 TRPV3 IL36R IGFBPL1 FGF20 IVD HGFAC GSR LRIG1 SERPINE2 NOP56 VEGFB RBP1 CD83 CX3CL1 ATP6V1F EZR C9 GATA3 DFFA RASSF2 DCTN6 EPO GHRHR TNFSF13 GET3 LACRT SH3BGRL2 COMMD9 ADAMTS8 GPC1 KAZALD1 IL33 COX6B1 KLK10 PTPRH PIK3AP1 APOF PAM IL2RG REG1B NPHS2 PLA2G7 C1QA NRN1 IL7R PAPPA SEL1L MORF4L2 ODAM VSIG2 DPP7 CD80 BCHE TRDMT1 ICAM4 GUCY2C GJA8 IL6ST SEMA4C CLEC2L VWA5A SF3B4 CNPY2 LRTM1 IL5 SSNA1 LSM1 WIF1 SLC1A4 MYBPC2 TIMP4 REG1A SCN3A DEFB118 ID4 CBX2 TNFSF11 SLC39A14 GALNT3 NAA10 TYRP1 SLC51B ADAM15 PTPRF FUT8 SOX2 PTS PSMG4 NECTIN4 CABP2 FCRL6 LRPAP1 STX1B GNGT1 IGFL4 KRT18 CD200R1 MMP1 FGF5 CSF3 KEL OSM OSCAR PDLIM5 S100A11 IL6 BTN1A1 CAMLG TREM2 LILRA5 FOLH1 SCG2 SPARCL1 SHD ATF2 PGR KCNIP4 CSF1 SCARB1 HSD11B1 FGF16 TNFRSF11B KLK15 OXT MPRIP OTOA CRH ROBO2 SAP18 HIP1R ST8SIA1 NAGK RABEPK ARHGAP5 SV2A TNFRSF4 TPSG1 FHIP2A PSRC1 SIGLEC15 SLURP1 SLITRK6 BTC NEO1 KIF1C ACE RNF4 GOLGA3 EP300 PI16 FGF19 NHERF2 TNFAIP2 HDGFL2 ADAMTSL4 CXCL8 MAN2B2 PLA2G15 MMP10 WFDC2 PER3 TRAF3 CFHR5 ZCCHC8 CCL22 ALDH5A1 GADD45B IL31RA CXCL9 GRIN2B ARMCX2 CD177 ICOSLG CTSB GASK1A CDKN2D ANKRA2 C5 MICALL2 CD33 APOD SERPINI1 IL3 LELP1 GSTT2B CRHBP BTLA NPY SCGN ATP1B3 SPON1 COLEC12 DNM1 CDH5 RIDA HSD17B3 IL17D SSC5D PARD3 PPP1R14D CTSC DNAJA4 AMBP ANPEP TPSD1 SOWAHA PCDH9 IL10RA FCAR SCT RNF31 FETUB CANT1 IFNGR2 COL4A4 CD3G CAPN3 PTPRS NRP1 ENPP5 FGF3 TP53I3 CD207 SYT1 REPS1 STAM LRRC38 PRELP CBLIF CD248 SEMA4D CFP MOG TCTN3 DPEP1 DPP4 TNPO1 BABAM1 RBM25 LTA CLEC12A IL15RA NUDT10 PXN CBLN1 DYNLT3 STC2 CD58 MERTK AGR3 BTN3A2 NMT1 APOB FGF7 POLR2A EXOSC10 CD302 KIT CDH15 BRME1 OFD1 SEPTIN3 CPB2 NGRN TP53 SAG MEPE MYO6 SCN2B CA6 QPCT CEACAM16 PCSK7 GHR LGALS1 PKN3 CSRP3 BGLAP FST GPRC5C PAK4 IL19 GID8 CLSTN2 LTBP2 KIRREL1 PDXDC1 CCL16 IL12B FGF21 PF4 IFNGR1 BRDT CDSN MTHFD2 VWF CEP112 PECR CBLN4 DENND2B GMPR CLC C2CD2L MFAP3 LILRB5 PLXDC1 PRCP LPA ACAA1 CTSD PCDH12 IMMT CDA ZP3 GBA1 KLRF1 SHMT1 NUP50 DSG4 KLK8 MFAP4 ENTPD5 CCN2 VASN THBD GC FGFBP3 TIGAR RECK BHLHE40 ITGAX NEDD9 GAMT MCAM FN1 FHIT CDC26 NFATC3 LGALS4 HMOX2 SNX2 IL34 PENK COL28A1 HBZ AMFR CST6 NMRK2 SIRT1 SIGLEC7 RICTOR NEB CCL25 PGLYRP2 AMY2A CSF2RB UNG IL6R CYB5A ADGRG2 C4BPB HBEGF ITIH5 FDX2 RNF168 NFASC DEFB116 CXCL5 CST3 CDC27 CD164L2 VTCN1 SLC34A3 NUDT16 CALCB LEO1 FRZB EFNA1 VSTM2B SH3GLB2 EGFLAM PTH SLC28A1 HDAC8 DXO VAMP5 RNASE10 CXCL6 PTP4A3 MMP12 SGSH LILRA6 SERPINA1 ANGPTL7 RRP15 ITGB1BP1 BRD1 RAB2B THBS2 MYL1 LY6D TCOF1 MTUS1 C2orf69 LYSMD3 PDGFRB RIPK4 SNU13 SEZ6L GSAP SCIN STX16 FARSA PHLDB1 CD38 GHRL GPR15LG VSIG10 SERPING1 CDCP1 INSL5 FSTL1 TNR AMIGO2 CRTAC1 INPP5J CLASP1 TIGIT GPR101 OMP DDI2 NLGN2 MET CDH1 DNLZ B2M CCL26 CRYBB2 UBQLN3 MAG MAMDC4 MIA LCAT FAS ITM2A HSPB6 DIPK2B NHLRC3 CDH22 NADK SCGB1A1 PSPN IL4 NGFR BPIFB1 IFNL1 ATF4 CCL23 SLC44A4 ATP1B2 CRACR2A BSND ANK2 CLSTN1 PKLR GCG AGR2 CELSR2 PPIF SPRR1B NRTN VAT1 SUMF2 SPINT2 CYP24A1 ELN FAM171B PAIP2B GP2 DKKL1 VCPKMT LIF LTBR RANGAP1 TSPAN7 XPNPEP2 BID ECSCR KITLG IKZF2 DDAH1 TNFRSF21 ATG16L1 SNCG BOC FBN2 IL3RA FCGR2A AGXT MVK CASP4 ADGRE2 TRIM26 EDDM3B CDC25A TP73 MAPT CKAP4 PNMA1 SLAMF1 SULT1A1 CACNB1 RAB3GAP1 RARRES1 DDA1 AGRN CREB3 PRR5 ELAVL4 SNED1 IL2 LAMA1 HAO1 PM20D1 IRAG2 HAVCR1 LRRC25 LAYN CLEC4M JMJD1C ARAF DNER HMCN2 CD36 IL2RB ACSL1 CXADR HIF1A PGF NPTX1 BLNK RAB10 DIPK1C KIAA0319 PTPRM DLL1 LDLR ADAM22 STC1 EIF5 CTSF CR2 DNAJC21 PI3 DCN SCP2 PTPN9 COX5B VPS37A ANGPT2 CRADD SNAP23 ITGB1 SFTPA1 IL4R SPINT3 TGFA CNTNAP2 PLA2G10 AMOTL2 TNFRSF13B RNF5 SMOC1 TYRO3 ARHGAP25 CDH3 CHGA TREML2 VEGFA SIGLEC1 HTR1B AGER CD22 ROBO1 ASS1 TNFRSF6B F12 HYOU1 CREBZF SLIRP ITGB2 RAB6A MRPL24 EDF1 PLXNA4 RAP1A SMPD1 EEF1D M6PR TNFRSF11A NDUFA5 TPPP3 CPLX2 FCN1 NCAM2 WASL LAMP2 CST5 TXN RSPO1 NELL1 SFTPA2 EPHA4 APBB1IP PRKAR1A GSTA3 GSTP1 GFRA3 S100A16 SNAP25 PLTP PRDX3 LAMA4 ADIPOQ ARTN PTGR1 CD86 GIMAP8 SELENOP AIF1L ISM1 VWA1 EVI2B EIF2AK3 RAD51 CACNA1C HBQ1 GRSF1 TP53INP1 KLK1 STX3 FGFR4 MEGF10 PALLD TRIM5 ERC2 BCAN PCDH17 SPRED2 DTYMK EDN1 FOSB BEX3 HSP90B1 GGT5 PLA2G2A HTRA2 SMAD5 CDHR1 LRRN1 MATN3 GNPDA1 CRISP3 EVPL AIF1 PRR4 MORN4 GABARAP STEAP4 MMP13 GDF15 EHD3 PBLD CLNS1A WFDC12 LRG1 CRLF1 LSM8 CASQ2 C1QTNF1 TNFRSF8 DRC8 RPE XG ANXA1 CTSO TJP3 VMO1 FLRT2 EBI3 NPDC1 GCNT1 OSBPL2 GALNT5 AIDA PSME1 ERBB4 CNTN3 NEK7 C1QTNF5 DHRS4L2 BST1 ESPL1 CD101 AMOT SLC12A2 TPR CD276 CD163 GZMB TNF CTF1 LYPLA2 PLAT COMP FCER1A IL1RN PDRG1 DCDC2C CDH17 STX7 TK1 UXS1 ENO3 CCL19 ARID3A TSPAN15 ENTR1 UNC5D OSTN NCAM1 SUSD2 BATF RUVBL1 CD300A EDEM2 SNRPB2 IL22 CSF3R CLEC3B KIR2DL2 GSTA1 MANSC4 FEN1 FGF23 CTSL PTGDS CHRDL2 IL21R TMED4 FCRL2 LGALS3 RALB SUSD1 VNN2 HTR1A CPXM2 FMR1 CD27 S100A13 PRSS27 MYL11 HS6ST2 GH2 PPL TLR4 OGN TANK AKR1C4 CRYM JAM2 PRSS22 HSDL2 CD99 LYPD1 TFPI2 IL36G CIMIP4 CNTN4 PON3 NDST1 FAM3B CD70 RALY LYAR ART5 MELTF TNC KLK14 GPR158 KCNC4 ITGBL1 FUS PLCB1 RASGRF1 BMP10 APOA4 LAMP3 LMNB2 ATXN10 IGFBP3
